Gene lists read by software from the paper's tables and supplementary files (Rummagene). Names were converted to human gene symbols, whatever the organism studied; row order is not kept.

Genes (31): CCR7, CD1C, CD4, CD79A, CD8A, CD8B, HLA-DPA1, HLA-DQB1, HLA-DRA, IFNG, IL13, IL17A, IL21, IRF5, ITGAM, ITGAX, KIR2DL3, KIR2DL4, KIR2DS4, KIR3DL1, KIR3DL2, KIR3DL3, MS4A4A, NRP1, PTGS2, STAT1, STAT4, STAT5A, STAT6, TNF, VSIG4
Column: ijgm-15-1647.nxml--Immune_Cell
Caption: positively correlated with NK cells (r=0.170, P<0.001) (Figure 5B–I). Similar results were verified in **Table 3**  Correlation Between PROSER2-AS1 and Biomarkers of Immune Cells in PTCB cellCD79ACD8+ T cellCD8BCD4+ T cellM1 macrophageIRF5PTGS2M2 macrophageVSIG4MS4A4ANeutrophilITGAMCCR7Dendritic cellHLA-DQB1HLA-DRAHLA-DPA1CD1CNRP1ITGAXNatural killer cellKIR2DL3KIR2DL4KIR3DL1KIR3DL2KIR3DL3KIR2DS4Th1STAT4STAT1IFNGTNFTh2STAT6STAT5AIL13TfhIL21Th17IL17A

Paper: PMC8858959
